Paper: PMC12774506
Gene lists read by software from the paper's tables and supplementary files (Rummagene). Names were converted to human gene symbols, whatever the organism studied; row order is not kept.

Column: rjaf1030.nxml-Table_1-Unnamed_1
Genes (6): CEP95 GPRC5A PLIN3 PPP4R1 SLC12A7 SLC68A1

Column: supplementarytable_1_rjaf1030.xlsx-Supple_Table_1-Unnamed_1
Genes (12): AKT1 AKT2 AKT3 ALK AR ARAF BRAF CD274 CDK4 CDKN2A ESR1 FGFR1

Column: supplementarytable_1_rjaf1030.xlsx-Supple_Table_1-Unnamed_2
Genes (11): CDKN2A CHEK2 CTNNB1 EGFR ERBB2 ERBB3 ERBB4 ESR1 FGFR2 FGFR3 MET

Column: supplementarytable_1_rjaf1030.xlsx-Supple_Table_1-Unnamed_3
Genes (13): ERBB3 FGFR1 FGFR2 FLT3 GNA11 GNAQ GNAS HRAS IDH1 IDH2 NRG1 NTRK1 NTRK2

Column: supplementarytable_1_rjaf1030.xlsx-Supple_Table_1-Unnamed_4
Genes (13): FGFR3 KIT KRAS MAP2K1 MAP2K2 MET MTOR NRAS NTRK1 NTRK2 NTRK3 NUTM1 RET

Column: supplementarytable_1_rjaf1030.xlsx-Supple_Table_1-Unnamed_5
Genes (11): NTRK3 PDGFRA PIK3CA PTEN RAF1 RET ROS1 RSPO2 RSPO3 SMO TP53
